Source: Rummagene, which extracts columns of genes from supplementary tables. Genes are given as human symbols even where the study used another organism, and not in the table's order.

Genes (10): ACTN1, CCR7, FOXO1, FOXP1, IL7R, KLF2, KLF3, LEF1, SELL, TCF7
Column: jitc-13-1-s004.xlsx-Sheet1-Table_S2_Curated_gene_signatures_used_to_characterize_CD8_T_cells

Genes (40): BATF, CD300A, CD38, CD44, CD69, CX3CR1, EOMES, FAS, FASLG, FCGR3A, FGFBP2, FOS, FOSB, HOPX, ID2, ID3, IRF4, JUN, JUNB, JUND, KLRB1, KLRD1, KLRF1, KLRG1, KLRK1, NKG7, NR4A1, NR4A2, NR4A3, PBX3, PRDM1, RUNX3, STAT1, STAT2, STAT4, STAT5A, STAT6, TBX21, ZEB2, ZNF683
Column: jitc-13-1-s004.xlsx-Sheet1-Unnamed_1

Genes (14): BTLA, CD160, CD244, CTLA4, ENTPD1, HAVCR2, LAG3, LAIR1, LAYN, LILRB1, PDCD1, TIGIT, TOX, VSIR
Column: jitc-13-1-s004.xlsx-Sheet1-Unnamed_2

Genes (56): BATF, CALM1, CALM2, CALM3, CAST, CD247, CD3D, CD3E, CD3G, CSK, DOK1, DOK2, DUSP1, DUSP10, DUSP2, DUSP4, DUSP5, FOS, FOSB, FOSL1, FOSL2, FYN, IRF4, JUN, JUNB, JUND, LAT, LCK, NFATC1, NFATC2, NFATC3, NFATC4, NR4A1, NR4A2, NR4A3, PAG1, PLCG1, PLCG2, PLEK, PPP3CA, PPP3CC, PTPN11, PTPN2, PTPN22, PTPN4, PTPN6, PTPN7, PTPRC, PTPRCAP, S100A10, S100A11, S100A13, S100A4, S100A6, SH2D2A, ZAP70
Column: jitc-13-1-s004.xlsx-Sheet1-Unnamed_3

Genes (22): CAPN2, CST3, CST7, CSTB, CTSA, CTSB, CTSC, CTSD, CTSW, GNLY, GZMA, GZMB, GZMH, GZMK, IFNG, LAMP1, LAMP3, PRF1, SERPINB1, SERPINB6, SERPINB9, TNF
Column: jitc-13-1-s004.xlsx-Sheet1-Unnamed_4

Genes (14): ADAM10, ADAM8, CD70, CSF1, IL10RA, IL16, IL17RA, IL18RAP, IL21R, IL2RB, IL2RG, IL32, IL9R, METRNL
Column: jitc-13-1-s004.xlsx-Sheet1-Unnamed_5

Genes (16): CCL3, CCL4, CCL4L1, CCL4L2, CCL5, CCR4, CCR5, CCR7, CXCL13, CXCL8, CXCR3, CXCR4, CXCR5, CXCR6, XCL1, XCL2
Column: jitc-13-1-s004.xlsx-Sheet1-Unnamed_6

Genes (5): IFNA1, IFNAR1, KLRK1, SESN2, TAB1
Column: jitc-13-1-s004.xlsx-Sheet1-Unnamed_7

Genes (13): CBLB, DGKA, EGR2, EGR3, ITCH, IZUMO1R, LAG3, NFATC2, NR4A1, NRP1, NT5E, RNF128, TOB1
Column: jitc-13-1-s004.xlsx-Sheet1-Unnamed_8

Genes (11): CHUK, IKBKB, IKBKG, NFKB1, NFKB2, NFKBIA, NFKBIB, NFKBIZ, REL, RELA, RELB
Column: jitc-13-1-s004.xlsx-Sheet1-Unnamed_9

Genes (163): ANAPC11, ANAPC16, ANAPC5, ATG12, ATG14, ATG3, ATG4D, ATG5, ATM, ATOX1, ATR, BAG1, BAG3, BAG5, CABIN1, CAMK2G, CAT, CCAR2, CCS, CDC26, CDK4, CDK6, CDKN1A, CDKN2C, CDKN2D, CEBPB, CHMP2A, CHMP2B, CHMP3, CHMP4A, CHMP7, CITED2, CREBBP, CXCL8, CYBA, CYCS, DNAJB1, DNAJB6, DNAJC2, DYNLL1, DYNLL2, EED, EEF1A1, EHMT1, EHMT2, ELOB, ELOC, ETS1, FKBP4, FOS, GABARAP, GABARAPL1, GABARAPL2, GPX1, GSK3B, GSTP1, HIF1A, HIKESHI, HMGA1, HSBP1, HSF1, HSP90AA1, HSP90AB1, HSPA1A, HSPA1B, HSPA4, HSPA5, HSPA6, HSPA8, HSPH1, JUN, KDM6B, LAMTOR1, LAMTOR2, LAMTOR4, LAMTOR5, MAP1LC3B, MAP2K3, MAPK1, MAPKAPK3, MDM4, MINK1, MTMR14, NCF1, NFKB1, NUP210, P4HB, PRDX1, PRDX2, PRDX3, PRDX5, PRDX6, PSMA1, PSMA2, PSMA3, PSMA4, PSMA5, PSMA6, PSMA7, PSMB1, PSMB10, PSMB2, PSMB3, PSMB6, PSMB8, PSMB9, PSMC1, PSMC3, PSMC4, PSMC5, PSMC6, PSMD12, PSMD13, PSMD14, PSMD2, PSMD3, PSMD6, PSMD7, PSMD8, PSMD9, PSME1, PSME2, PSMF1, PTGES3, RANBP2, RB1CC1, RBBP4, RBX1, RELA, RHEB, RPA2, RPA3, RPS19BP1, RPS27A, RPS6KA1, RPS6KA3, SEM1, SOD1, ST13, STAT3, TERF1, TERF2IP, TFDP2, TINF2, TNIK, TNRC6A, TNRC6B, TNRC6C, TPR, TXN, TXN2, UBA52, UBB, UBC, UBE2D1, UBE2D2, UBE2D3, UVRAG, VCP, VHL, WDR45, WIPI2, YWHAE
Column: jitc-13-1-s004.xlsx-Sheet1-Unnamed_10

Genes (20): MAP2K1, MAP2K2, MAP2K3, MAP2K7, MAP3K4, MAP3K5, MAP3K7, MAP3K8, MAP4K1, MAP4K5, MAPK1, MAPK10, MAPK11, MAPK13, MAPK14, MAPK1IP1L, MAPK3, MAPK8, MAPK9, MAPKAPK3
Column: jitc-13-1-s004.xlsx-Sheet1-Unnamed_11

Genes (14): ICAM2, ICAM3, ITGA1, ITGA4, ITGAE, ITGAL, ITGAM, ITGB1, ITGB2, ITGB7, S1PR1, SELL, SELPLG, VCAM1
Column: jitc-13-1-s004.xlsx-Sheet1-Unnamed_12

Genes (50): APOL1, APOL2, APOL6, BST2, CMPK2, DDX60, DDX60L, GBP1, GBP2, GBP3, GBP4, GBP5, IFI30, IFI35, IFI44, IFI44L, IFI6, IFIH1, IFIT1, IFIT2, IFIT3, IFIT5, IFITM1, IFITM2, IFITM3, IFNGR1, IRF1, IRF4, IRF7, IRF8, IRF9, ISG15, ISG20, JAK1, JAK2, MX1, OAS1, OAS2, OAS3, PARP10, PARP12, PARP14, RIGI, SOCS1, SOCS3, STAT1, STAT2, TRIM14, TRIM21, TRIM22
Column: jitc-13-1-s004.xlsx-Sheet1-Unnamed_13

Genes (91): ATP1B3, ATP2A3, ATP2B1, ATP2B4, ATP5F1A, ATP5F1B, ATP5F1C, ATP5F1D, ATP5F1E, ATP5IF1, ATP5MC1, ATP5MC2, ATP5MC3, ATP5ME, ATP5MF, ATP5MG, ATP5MJ, ATP5MK, ATP5PB, ATP5PD, ATP5PF, ATP5PO, ATP6AP1, ATP6AP2, ATP6V0B, ATP6V0C, ATP6V0D1, ATP6V0E1, ATP6V0E2, ATP6V1D, ATP6V1F, ATP6V1G1, ATP8B2, ATP8B4, COX16, COX17, COX4I1, COX5A, COX5B, COX6A1, COX6B1, COX6C, COX7A2, COX7B, COX7C, COX8A, COXFA4, CYC1, NDUFA1, NDUFA10, NDUFA11, NDUFA12, NDUFA13, NDUFA2, NDUFA3, NDUFA5, NDUFA6, NDUFAB1, NDUFAF3, NDUFAF4, NDUFAF8, NDUFB10, NDUFB11, NDUFB2, NDUFB3, NDUFB4, NDUFB6, NDUFB7, NDUFB8, NDUFB9, NDUFC1, NDUFC2, NDUFS2, NDUFS3, NDUFS5, NDUFS6, NDUFS7, NDUFS8, NDUFV1, NDUFV2, SDHA, SDHB, SURF1, SURF4, TCIRG1, UQCRB, UQCRC1, UQCRC2, UQCRFS1, UQCRH, UQCRQ
Column: jitc-13-1-s004.xlsx-Sheet1-Unnamed_14

Genes (18): ADH5, ALDOA, ENO1, GAPDH, GPI, GYG1, IDH2, LDHA, LDHB, MDH1, MDH2, PFKFB3, PGAM1, PGK1, PKM, SLC2A3, SLC2A8, TPI1
Column: jitc-13-1-s004.xlsx-Sheet1-Unnamed_15

Genes (14): ACAA1, ACADM, ACADVL, ACSL5, ALDH16A1, ALDH9A1, DECR1, ECH1, ECHS1, HADHA, HSD17B10, PEX16, SCP2, SLC27A2
Column: jitc-13-1-s004.xlsx-Sheet1-Unnamed_16

Genes (8): BAK1, BAX, BCL2L11, BID, BIN1, BIN2, CASP3, CASP8
Column: jitc-13-1-s004.xlsx-Sheet1-Unnamed_17

Genes (6): BAG3, BAG4, BCL11B, BCL2L1, BIRC3, GADD45B
Column: jitc-13-1-s004.xlsx-Sheet1-Unnamed_18

Paper: PMC11749480
